Paper: PMC4479816
Source: Rummagene, which extracts columns of genes from supplementary tables. Genes are given as human symbols even where the study used another organism, and not in the table's order.

Column: srep11571-s1.pdf-9-SUB2
Caption: Supplementary Information
Genes (21): ISY1, CWC25, BUD31, DBR1, PLRG1, PRPF19, CDC5L, PRPF18, DHX8, YJU2, CWC22, XAB2, SLU7, NTSR2, SPP2, TMEM171, DHX15, SYF2, ECM2, DHX38, CDC40
